Source: Rummagene, which extracts columns of genes from supplementary tables. Genes are given as human symbols even where the study used another organism, and not in the table's order.

Genes (65): AKR1B1, MMP9, IL1B, APOB, NR1H4, EGFR, ADRB2, CYP19A1, CDK4, PTK2, IL6, GCK, CCL2, SREBF2, SOD1, CYP24A1, G6PD, HSD11B1, CES1, TNF, JAK3, INSR, PPARG, CYP3A4, F7, NR1H3, MGAM, PRL, TIMP2, AGTR1, RXRA, CYP2D7, HMGCR, NOS3, BRAF, PLAT, PON1, APOA1, MAPK3, ESR2, NR3C1, VCAM1, SELP, TLR4, VEGFA, GCG, PPARD, CAT, FABP2, DPAGT1, NR1H2, ALOX5, AMH, ALDH2, PPARA, INS, HMOX1, FABP4, SORD, ESR1, SHBG, LDLR, SELE, GHR, MTRR
Column: ECAM2021-6633402.nxml--Gene_symbol
Caption: for the targets of Gegen, T2DM, and hyperlipidemia, and 65 common targets were obtained (**Table 2**)  Common targets of Gegen, type 2 diabetes mellitus, and hyperlipidemiaADRB2AGTR1AKR1B1ALDH2ALOX5AMHAPOA1APOBBRAFCATCCL2CDK4CES1CYP19A1CYP24A1CYP2D7CYP3A4DPAGT1EGFRESR1ESR2F7FABP2FABP4G6PDGCGGCKGHRHMGCRHMOX1HSD11B1IL1BIL6INSINSRJAK3LDLRMAPK3MGAMMMP9MTRRNOS3NR1H2NR1H3NR1H4NR3C1PLATPON1PPARAPPARDPPARGPRLPTK2RXRASELESELPSHBGSOD1SORDSREBF2TIMP2TLR4TNFVCAM1VEGFA

Paper: PMC8068526
